Paper: PMC11370314
Source: Rummagene, which extracts columns of genes from supplementary tables. Genes are given as human symbols even where the study used another organism, and not in the table's order.

Column: 12967_2024_5297_MOESM1_ESM.docx-1-
Genes (10): AKT1 CCL5 DVL2 ITCH MAP2K1 MAPK3 MKI67 TRIM25 YAP1 ZNRF1
